Paper: PMC2628677 (part 1 of 5)
Gene lists read by software from the paper's tables and supplementary files (Rummagene). Names were converted to human gene symbols, whatever the organism studied; row order is not kept.

Column: 1755-8794-2-1.nxml--HUGO
Caption: significant cis-eQTL probes mapped within the same genes. We identified 14 genes (see Table **2**)  Genes containing multiple probes that are affected by SNPs that also affect other probes in the same gene, but with opposite allelic directionsPOLR2JIRF5LOC400566MRPL43DIP2BOAS1TIPRLC17orf81PAMPOFUT2PTERMYOM2ADI1HLA-DRB5
Genes (13): ELP5, POLR2J, HLA-DRB5, ADI1, DIP2B, MYOM2, PAM, TIPRL, OAS1, MRPL43, POFUT2, PTER, IRF5

Column: 1755-8794-2-1-S1.xls-Celiac_250kb-snpType
Caption: [3]. Using this dataset and a SNP-probe distance of 500 kb and FDR of 0.0**1**  Additional file 1All detected cis-eQTLs. All detected cis-eQTLs in celiac peripheral blood and HapMap datasets 250 kb and 500 kb from the hybridization probe midpoint  Click here for file
Genes (942): ODAD4, SLC28A2, SLC37A2, NOD2, PSMC5, NR1H2, TMEM121B, DUSP14, VCL, ISL2, TFG, HOXB2, ZSCAN29, SPDYA, GALM, ADGRE2, HLA-DQB1, MTHFS, PFKL, CD14, STEAP4, ZNF146, SERPINA1, CNTNAP2, TNPO3, MTMR2, AMPD2, S100P, NAB2, CCNA1, ATP4B, RPS6KA2, LRRC8D, MYO18B, ASNSD1, SLC30A5, CDK4, UPB1, SLC22A11, PEX7, SIRPB2, CAPN10, UTP18, NCAN, CARD9, CD300LB, SSC4D, MMP2, VAX1, DNAJC15, YIPF5, RUNX2, ANKDD1A, ZNF354A, GRB2, PKNOX1, CSRNP1, PCED1A, FOXJ2, RHBDD1, NSUN2, GTF2H5, RAD54L, TSPAN3, VAMP4, KLHL11, MED15, ZNF454, FABP1, HOXB1, SPAG9, CPA5, TBC1D10A, PTPN9, H2BC5, DCHS1, SERPINB6, HPR, ENTPD4, CYP2D6, CORIN, ADORA2A, TMEM9, IKZF3, ZPBP2, CTDSP2, SH3YL1, GPER1, AGBL3, METTL1, FAM117B, GNAI3, CSTB, ASGR2, TCF20, CYB5R2, PI4KA, SLC26A1, DGKQ, SLC25A19, GNB3, SPG7, MVK, MARCO, ENTPD6, IRX3, GNA11, RDH13, GAS7, AKAP10, GGH, COL18A1, TCP11L1, POR, SERPINA11, FBXO17, WDR4, LNPEP, GCDH, FBXO28, SLC22A4, SEMA6C, PPM1E, GSS, TEX14, HLA-DOB, UBE2S, KLHL10, LILRB3, FAM76B, OR52N2, ARNT, SKAP2, KLRC4, FKBP10, GLI4, MYB, PIP5K1B, SVBP, SIDT2, EN2, GNG3, DNAAF11, UBE2L3, ZNF207, RAB3IP, H4C16, ADGRE1, GAK, ARHGEF19, TIGD4, LRRC23, RNF166, PPP1R14B, RAB38, LILRA4, CUBN, TXNL4B, SMC6, MVD, NT5C2, PADI2, WDR25, TMEM79, SMCR8, DHX57, EXOSC7, SUGP1, SIRT2, ANXA5, BIVM, ABTB2, RTN2, PDS5B, SLC6A9, KIF24, DLGAP5, SMC1B, DPF3, TYSND1, PDIA4, CCT3, ACKR5, H2AZ2, ATN1, RAB2A, DAPK1, MX2, QKI, IL18R1, NPC2, NCOR1, NDUFS5, KCNIP1, PAM, MT1B, TTC23, MACO1, HIP1, DTX1, KCNK4, RPL3, GNB5, CDCP1, ATP23, ADAMTS4, HOXB4, ARHGEF11, FCRL3, ADA2, GABARAPL2, GATAD2A, TMED10, VNN1, RHBDL3, IFT140, AMDHD1, MMUT, CDH6, OAS3, COL4A4, SIN3A, DTX2, YBX1, FHIP2B, BAD, ZHX2, NBPF3, EPHA10, RNASET2, TTC3, HOXB7, COL27A1, IER5L, SPP1, FCN1, EPS8L3, RRBP1, NSUN6, NUP35, MRPL54, GPX2, CHST13, GAN, ARCN1, PDZK1IP1, PTK7, ZP3, EPHX2, CYB5R3, SLC66A2, KCTD10, ZNF142, CYBA, FLYWCH1, AMFR, MTERF4, NRG1, CIAO3, SGTB, CAT, MTMR7, EBPL, SLC36A3, GPR146, CDC42BPG, ZNF616, USP4, GSDMB, ZNF333, TCHH, SCGB3A1, ABLIM2, RCHY1, GNAO1, ATP2A2, CEACAM21, BTNL8, NLRP2, ZNF473, CD3E, KY, ARHGAP33, ZYG11B, GSTM3, CASP1, ST3GAL4, CEP63, PITRM1, ACLY, MASTL, TOR1B, GIMAP1, PURB, FOXN4, NEK9, RBM12, TIAM1, BTN3A1, CLDN3, TONSL, DENND2B, SERAC1, PGD, HORMAD2, PLEKHO2, HPD, EEIG1, FEZ2, SETD3, BTN2A2, BTNL3, RPL41, SLC2A8, PTPRQ, COX6B1, PRORP, MPZL2, ENTR1, PLAAT3, BTNL2, SCN11A, PEX6, ENC1, PTPA, SRP54, VASP, SLC19A2, PEBP1, FHL3, BTNL9, LILRA3, CAPRIN2, SLC25A37, NIPAL1, PCCB, SERPINB9, KRT23, FBXO10, BLZF1, MCM3AP, BLM, IDO1, RPUSD4, RHOH, NFYA, NMI, WDR41, DPYSL4, FLT4, RNF182, ST6GALNAC4, BBS2, TIPE2, CYTH1, C1QL3, CIB1, NDUFA10, ITIH3, YEATS4, SLC25A29, EPN3, ALS2, TRPC1, CNTRL, BMP8B, CCR3, HYAL3, LYZ, MSI2, STRN3, MXRA7, FCRL1, ATP5IF1, TAPBPL, IFNA2, PYGB, POLR3K, PKIA, IRF5, PPBP, AGMAT, RNF141, CPEB4, CDH2, ST3GAL3, ORC2, CASR, WFDC3, TNRC6A, SNX19, VSNL1, MYO1A, HEYL, PIGN, FAS, HSD17B12, SDAD1, ZNF605, GJA3, RNASE3, SLF1, TPD52L1, MRPL51, SLC11A1, H2BC9, EFS, BTN2A1, CYP27A1, KDSR, IKZF1, CDC42EP1, TREM1, CNPY3, LIG1, MYH7B, HKDC1, KIR2DL4, SNAPC4, ELF5, VAX2, GNPTAB, TATDN1, AMPD3, ACP6, TAF5L, RNPEP, MTCH1, ZNF652, CD36, CHURC1, NEIL2, CLEC4C, TSC22D4, PLA2G4C, PPP2R3A, COLGALT2, GPR161, CBR1, SERPING1, MICU3, F2R, MRPS18A, RBPMS2, P3H1, TFIP11, TACC3, RASSF2, CDC7, CDK5RAP2, USP37, KIF5A, SLC37A4, SCRT2, BTN1A1, H1-0, IRAG1, CYTL1, PPEF2, PARD3, DHCR24, CEACAM4, PIGL, F2RL1, H6PD, LINS1, TRERF1, QPRT, EXOC6B, SLC43A1, CD247, KCTD2, WNT2B, ORMDL3, AVL9, SPTBN2, CEP192, GSDME, RASSF1, PAPSS1, OGFOD1, MSH3, IQCB1, DISC1, CLRN1, ASPHD2, SRI, S100Z, GIMAP5, ERCC3, NFE2L3, ZNF34, GATM, NAPSA, PRSS22, RPS3, HMBOX1, ZNF84, GALNT9, BTN3A3, PHF21B, RABEP1, SMAD5, IPO13, XYLT2, CCAR1, RAPGEF1, PLEKHM2, H1-4, TOM1L1, TTC21A, RPL28, VRK3, UROS, XRCC1, CTSH, IDUA, STAT6, MAN1A1, TNFRSF11A, CLEC4F, ELAPOR1, ACACB, SYF2, RPL22, BSDC1, LNX2, PDE8B, CLEC2D, POLDIP3, TREML4, ARMC3, MED16, SESN2, KRT1, ZNF251, TFRC, TGDS, VNN2, JUND, ANKRD40, GNAT2, GPR61, PSMD11, NT5C3B, RAB29, ADI1, CPVL, JAKMIP2, TMEM37, BDKRB2, PIGF, ZNF322, SPTB, TMEM181, OTP, MYO1D, SLC36A1, NCF4, USP5, ABTB3, RTN4, GRHPR, MMAB, MYO1H, DNAJC6, IL36R, IFIT1B, SLC5A11, CREB3, PBX4, INPP4A, C4BPA, PHF20L1, ZNF254, ANKMY1, RBMS2, EIPR1, BRINP2, MYOM2, TMEM51, BST1, LSS, TIMM10, USP36, TBCD, CASP5, CNOT6, MADD, IFT88, GCAT, KPNA3, DPH2, DCLRE1B, IPMK, TMEM71, SPECC1, CRIM1, LCLAT1, S100A10, PRUNE2, PKD2, SMG5, UBE3B, MRPL43, PCNT, TATDN3, SURF2, SLC9A2, GNMT, EPB41L4B, PSAP, TNFAIP1, PTPRA, PSMG1, SLC43A3, SETD4, CHPT1, TRIM23, NT5C3A, PLEKHF1, RPUSD1, SSU72, CDK9, SERPIND1, NDUFA2, TMEM98, TWNK, CPSF6, MINK1, HLA-DQB2, CALHM1, CLEC2B, ZNF177, SINHCAF, STK36, CD4, CXCL14, ORMDL1, AGAP2, YWHAG, VASH1, ARHGDIB, CYP26B1, HEG1, C3AR1, IQCH, ATP5PD, VWF, SLC25A34, BTN3A2, NUDT21, ADARB2, CCNB1, PKD1L3, KRT2, FBXO34, RPL13, RP9, SAR1A, SLC39A4, LIPA, SLC7A9, CRYL1, OR11G2, URB2, HSPB1, PPIP5K2, FOLR3, MIX23, A4GALT, KRT77, STK16, KLB, SLC24A4, DDX59, AHI1, GP6, SHTN1, DLL1, IL7, ADGRG7, SPRED1, MAP1A, PRUNE1, HBA1, ATP5PB, CALHM2, OAS2, KIF13B, SEC16A, MLF1, SLC9A4, SH2D4B, COPS3, RTN4RL2, HPS4, ZNF559, EIF5, DDX19A, QRICH2, PAFAH1B2, PMS1, LZTS2, ACTA2, MCEE, CARD8, TTR, CACNB1, NAGK, ZNF691, BRWD1, TNFRSF10B, MFN2, SCUBE2, HMGN1, TREML2, TYW2, IPO8, CCK, MTRR, YIF1B, UBE2F, GSDMA, SULF2, P2RX1, KLHL9, CCDC69, RAB11FIP3, CNOT3, IL33R, CHI3L2, IL18RAP, CACNA1G, MIF, CTBP1, USP48, PRM1, POLR1D, COQ8A, NME7, IRGQ, SARM1, FCRL4, NUDT2, CLEC12A, NT5C1A, XKR3, DCAF12, CD207, ACSS2, GCNT2, ZNF609, ACER3, NUCKS1, PTPRH, YWHAB, RGS17, GPX7, PPA1, ZNF175, CBS, PRMT5, NQO2, UBAP1, ARRDC4, FCRL2, REXO4, RAB6B, ARHGAP27, PROCR, WDR48, TMEM9B, LIMS2, OVGP1, DNTTIP1, CSH2, CDH23, MTMR3, CLEC2A, IRAK2, DEAF1, GUCA1B, RBPJ, BLK, DDI2, SYNJ2, TGFA, VPS28, DIP2A, DHX33, TSPAN14, MT1X, RRP12, GYPC, USP34, KCNK17, MDH2, HIPK1, ADORA3, CRAT, MDGA1, LPCAT2, SQSTM1, PCGF3, APOL1, PHGDH, ZNF593, MAN1B1, SERPINE2, GATA4, CLN8, PHF20, SLC19A1, LYVE1, ZBTB32, HTR1F, ALPK3, BCAS4, NCR2, SLC22A16, METTL27, GRM6, XPO5, LIMK1, ARSB, MTPAP, ANKRD26, TAF5, SPATA20, SLC7A14, TOR1A, ORM1, CLDN19, MLH3, CDK5R1, MORN2, TADA2A, MRPL32, CXCL5, MTFR1, EZH2, POLR1C, PMPCA, SLBP, SFXN4, CD9, RIPK1, SCAPER, GNB1L, KIF1B, KREMEN1, ATF7IP2, MARK3, PF4V1, SLC41A1, RELCH, FDFT1, OLIG1, ST7L, PPIH, PPIL3, CDC42BPA, UBE2L6, TRAM2, GSN, ZFP82, TOP1MT, FPGS, ZYX, CCL17, LGALS2, SYNGR1, CLEC1B, KCNK16, DHODH, INA, TNFSF8, PKLR, ABT1, ZFYVE1, BICRAL, ACP5, PLEKHH1, MCTP1, ADAMTS6, CHST5, ADORA2B, TIPRL, MMP24, ZFP36L1, ZNF429, PDIA2, CYP4F12, SEH1L, SLC22A12, HOXB5, DNAH9, STARD10, LRRC8C, OR2D3, ANKRD11, PTPRN2, TRPC4AP, THEM4, TEK, ERGIC3, CLDN4, MRPL19, TMEM80, FUCA1, RSU1, CXCL11, SLC12A7, GORASP1, AKNA, FLOT1, NT5DC3, TRPV5, KLF5, PGF, PDZD7, KSR1, DOT1L, SYNM, F5, MAP3K1, TTLL4, EAF2, SYNRG, PEX11G, RNF139, ZFAND2A, CNP, BCR, IL21R, TPST1, RBM6, PIGP, TGFBRAP1, PGM5, ZFHX2

Column: 1755-8794-2-1-S1.xls-Celiac_250kb-Ensembl
Genes (695): VASH1, IRF5, SLC36A1, PIGP, AMFR, VNN2, POLR2C, IGFLR1, AASDH, SLC2A8, TNNT1, TTC9C, COLGALT2, RBPMS2, GPR180, FLCN, MTRR, MCTP1, ASNSD1, COL18A1, DENND5B, IKZF1, GATAD2A, RBPJ, SNX19, NEIL2, CCNB1IP1, TGFBRAP1, CHKB, MAPK1IP1L, RHOC, MSLN, LIPA, COL4A4, CCNA1, DHX38, XKR3, CXCL5, SMAD5, CTSF, FAM216A, SLC24A4, CLHC1, MAD2L1BP, FN3KRP, MTHFS, PARD3, TRAK1, QKI, CENATAC, EIF5, CPEB4, GCAT, CDK5R1, FEZ2, MUC1, KLHL35, NT5C3A, CD300C, MASTL, TSPAN14, NSFL1C, KLHL9, MYO18B, PGAP6, CYB5R2, IFT88, TAPBPL, SLC5A11, RAB3IP, CFAP410, INPP5E, STRN3, EIF2B2, TMEM97, SH2D3C, SNX29, TPP1, IL25, KRT1, TEK, SLC67A2, CBS, ACTA2, MMUT, LAIR1, DCAF4, LEPR, INPP4A, TNFRSF10B, ADGRE1, WLS, LST1, RNASE3, PPIE, ZNF266, RGS9BP, RUNX2, OR2T8, SLC37A2, ZHX2, CDCA7, NT5DC3, VPS28, MSANTD3, NLRP6, AK7, HPD, CLEC2B, OR10AG1, CISD1, ZFP2, MSRB2, TRPC1, CFD, C9orf78, TAGLN, HEBP1, AMT, CYP26B1, GSDME, UAP1L1, NUP35, PVALB, ZMIZ2, RPL28, SHMT1, FAAP20, OLIG1, MRPL19, STOX1, GSTM4, PHGDH, AMDHD1, ACP6, GJB6, ST7L, PYGB, EXOSC9, PAM, NAPSA, SPP1, SPATC1L, ADI1, SLC12A7, IL21R, BAMBI, CHPT1, C17orf75, ALS2, CYP27A1, SCAND1, NUDT2, ERCC6L2, LRRC8C, GYPE, BEGAIN, SLC22A5, HYAL3, ZNF652, TRAF4, KAZN, NMRK1, FDFT1, AKAP10, NAGK, MSI2, RAD51C, MYH9, PAQR6, RAB38, ADAM2, UBE2L3, CYP4F12, SLC7A8, POLR2J, PDZK1IP1, INTS6, ZYX, GHRL, TEX30, PRMT5, SLC67A1, CLEC12A, MTFR1, CDC7, HLA-DRB5, MPZL2, CEP63, UVSSA, RRP12, RHD, YWHAB, SCP2, ST6GALNAC1, ACCS, PILRB, COMMD5, TTC39B, WDR41, LRRC23, GCDH, ORMDL3, RNF207, PDXK, BAZ1A, SIRAL2, MRPL54, OAS2, CRAT, CLEC3B, LPCAT2, ADK, GATM, VAMP4, CCDC24, LIAS, GLMP, YIPF5, IRX3, PLTP, PPP2R3C, DYNLT1, TMEM176A, FAM117B, KIF1B, IER3, NUP50, SLC35D4, SPN, PAPSS1, VASP, SNAP29, ARAP1, MDGA1, MCMBP, GSDMB, ADGRE2, ACP5, ARHGEF19, ARHGAP33, ANKDD1A, SLC7A14, SF3A1, SGF29, MGMT, TNFAIP6, ZFP14, ENC1, UBR7, SYNGR1, IFITM3, P3H3, TFIP11, ATF7IP2, GP1BA, OLFM1, WDR5B, GAPT, SF1, C4BPA, PTPRN2, TSLIG3B, B3GLCT, LCLAT1, PCNT, TYW2, BCR, C8orf33, SOFU1, MT1X, SHTN1, KDSR, PTER, SCGB3A2, WDR48, CDC42EP1, SLC7A9, TRAM2, SERPINA1, RRP7A, QDPR, PLCL2, MSL2, PEX11G, NCAPD2, RTN4, ZNF605, STYXL1, NFE2L3, PEAK3, GNB1L, MFN2, ADNP, IL17D, MX1, ARLN, PF4V1, RPL13, NDUFS5, HAGHL, CENPK, KCTD10, KSR1, CHI3L2, GRHPR, KREMEN1, ARHGAP27, RNASET2, FCRL3, NTAQ1, BBS2, RELCH, CDH23, PCYT1A, DSG3, RNASE2, LSG1, PWP1, PLAAT3, SAPCD2, DGKQ, UBALD2, FCER1G, IL18RAP, RCVRN, AFAP1, ARSB, OAS1, SETD3, HK1, NOD2, ITIH4, IFIT3, LYZ, RCHY1, P2RX1, ARFIP1, MVB12B, UPF2, U2AF1L4, NT5C3B, CSTB, GPX7, ERAP2, MED16, CLN8, KCNK17, COX11, HPCAL4, ADAT1, GINS3, ANAPC13, HLA-DRB1, VNN1, KRT73, SRPRB, PTPRA, TMIGD3, UBE2F, PADI2, MSH3, ATP23, CPA5, USP36, ZFAND2A, SQSTM1, KRT72, FAM53A, ANKMY1, NR2F6, IQCN, STAT6, MYOM2, TCP11L1, ZC2HC1A, ELAPOR1, BTN3A2, MED10, NSL1, ZNF354A, SH3YL1, MRPL27, MT1F, SARS2, PLA2G4C, EZH2, NUP88, CD207, WDR4, TIAM1, N4BP2, FOXRED1, CARD8, DHX32, TYMP, JAKMIP2, IPO8, SFXN4, TMEM204, DSTN, PGM5, TMEM25, CMSS1, SLC22A16, C3AR1, SLC30A5, SPATA20, NME1-NME2, RAP1GAP, TREML4, CARD16, ETFB, CD79B, GCNT2, IQCB1, DEGS1, CYTL1, GNB5, MARCO, SETD9, CNOT7, PRMT2, ACACB, PELO, HDDC2, RAPGEF1, NDUFA10, SKAP2, CNTNAP2, ZSCAN29, ITPR3, RAD17, TMEM121, SETD4, LINS1, H6PD, BRINP2, DROSHA, ZNF641, HIP1, MYF5, CYP2W1, BLM, TNFSF8, SMDT1, AK1, CLDND2, KPNA6, MED15, SCGB3A1, PLEKHJ1, HSD17B12, OVGP1, RSU1, ZNF18, MDH2, GYPC, SLC66A2, ZNF257, SERPINE2, RNF182, VSTM1, STEAP3, SPG7, TMEM98, KRT77, SYNJ2, POLR1D, ZNF333, ZNF730, LSS, FCRL5, CCR3, RBM6, AXIN1, CIB1, NTPCR, H4C8, ZNF654, CEP192, PDE6H, CMIP, NUCKS1, EN2, PASK, MACROH2A1, SPSB2, NBPF3, CLEC1B, DCLRE1B, CALCOCO2, DISC1, CPVL, THEM4, ERMAP, RGS17, CD9, LGALS2, EPHX2, OR5B2, ADARB2, LRIF1, RDH13, MAN1A1, MED1, FHL3, SVBP, IL11RA, RCSD1, PRND, ATP1B1, MS4A14, MRPL43, LPAR1, PEX6, ISCA2, NFXL1, LXN, GLB1L, VRK3, NT5M, ATP4B, SLC11A1, CDH2, ACER3, MAN2C1, GNAI3, AHI1, C19orf12, KLRC3, ZNF766, ATP5MK, MAU2, CHST13, DNAAF11, C7orf25, RAB14, TMEM80, HERC2, SNRPD3, ASGR2, UPB1, CKB, NKX3-1, YBEY, AKIP1, EEF1AKMT3, NLRP2, CENPE, RNPEP, CASP9, HSPA8, ATP5ME, MTPAP, SULF2, GRB2, TRPC4AP, ABCC3, TMEM51, TFPT, DHX57, MYB, AFG2B, SLC25A29, ZNF212, SNRNP25, DPYSL4, OR56B1, GGH, MRPS10, EBPL, ENTPD4, CIMAP2, TSPAN3, BST1, VSIG10, PRDX5, CTSH, FAS, THNSL2, CBR3, ZNF593, KRT23, BLZF1, RARRES1, COQ8A, MRPL17, MYOM1, ATP5IF1, HBZ, CLEC4C, BTNL3, S100P, BATF3, FLYWCH1, DDX59, LIAT1, TIPRL, RPS6KA2, CLEC4F, TTLL4, MUC13, NQO2, SCAPER, CMBL, HMBOX1, SNAI3, PRCC, NSG1, CD14, NAAA, TNNC2, PIBF1, DNAJC15, SERPINB9, CEACAM4, ATF3, GM2A, BNIPL, CRIPT, XRCC1, AOC1, TAF5L, F2RL1, GOLGB1, RMI2, ARNT, DAPK1, ZNF696, ABHD12, ACOT4, FGFBP1, PIGN, PITRM1, SSU72, DHRS12, ZNF398, GALNT9, KLHL7, TIMM10, SPDYA, MED22, SLC46A3, SRI, PI16, CLRN1, SMC6, SPRYD4, KIR3DL1, CAT, LIMS2, FAM167A, KCTD2, FOLR3, CEACAM21, NHEJ1, TPM2, TTC19, BRWD1, HOXB2, ANKRD34B, MPHOSPH10, ARRDC4, SERPINB6, A4GALT, TFG, FAM120B, NRG1, TMEM9, TPST1, METTL27, NSUN4, FAM76B, HAPSTR1, EIF4H, HEATR3, RAB2A, GNA11, POLR1E, CDK5RAP2, TYSND1, BTN3A3, MAP3K2, GSTM3, TAMM41, ZP3, BAIAP2, C19orf33, SPG21, AAGAB, RAPSN, FUCA1, PEX7, TMEM140

Column: 1755-8794-2-1-S1.xls-Celiac_250kb-HUGO
Genes (597): RAB38, EIF5, PRDX5, CD207, MAD2L1BP, FLYWCH1, ZNF654, DNAJC15, ADGRE2, EIF2B2, SLC23A3, WDR48, VASP, FAM117B, SH3YL1, DROSHA, ARNT, CDC7, ORM2, CRAT, IFIT3, SPDYA, DNAAF11, PEX7, ZNF18, NUP50, NUP35, SHMT1, QDPR, MPHOSPH10, GRB2, HEBP1, ACER3, LXN, EZH2, TIAM1, ACP6, UPF2, SYNGR1, ADAM2, NR2F6, STARD10, MMUT, RSU1, HPD, MPZL2, RPL13, BAZ1A, PEX11G, SLC24A4, CCDC24, TNNT1, VPS28, NUDT18, MRPL54, KIF1B, SF1, TNNC2, LILRA3, TAGLN, ADGRE1, PRCC, RTN4, GLB1L, MRPL43, CKB, MX1, PI16, PGAP6, SULF2, ARSB, MED15, TSLIG3B, RBPJ, QKI, PRMT2, RGS17, TEK, CLEC1B, TUBB3, STEAP3, NBPF3, SF3A1, AMDHD1, PCNT, NAAA, STOX1, IFT88, MYF5, RBM6, GATAD2A, TSPAN3, SCP2, CBS, ATP4B, CPEB4, PCDHA3, ARRDC4, CLEC2B, RAD17, CPA5, SLC25A29, HERC2, MARCO, PWP1, SCRT2, GGH, INPP5E, CLEC4C, KDSR, IER3, TTC9C, DYNLT1, DDX59, MTFR1, NAGK, NLRP2, LSG1, UBE2F, SH2D3C, AHI1, CYP2W1, RCSD1, DISC1, SKAP2, GSDMB, KIR3DL1, ACACB, PRMT5, ADAT1, ZFAND2A, PEX6, AK1, C3AR1, PRND, LCLAT1, LST1, HK1, ZNF605, PDXK, IQCB1, NDUFA10, CLEC4F, CLEC12A, UPK3B, FCER1G, ASGR2, COL18A1, TRAM2, FAM53A, CTSF, TPM2, CD300C, PF4V1, LIMS2, NLRP6, CEP192, ANKDD1A, POLR1E, PPIE, MAP3K2, KRT23, MSH3, SERPINA1, CDCA7, GM2A, NME4, ITPR3, CDH23, VNN2, PAQR6, MUC13, RNASE2, TGFBRAP1, GCDH, FAS, CPT1B, CTSH, NAPSA, PTPRN2, GSTT1, KCTD2, C4BPA, GNB5, LGALS2, MED16, EXOSC6, LRRC8C, SERPINB9, AMFR, MT1F, NSUN6, SNAP29, TTC19, PPIL3, MRPS10, BTNL3, VRK3, CD302, CHURC1, DCLRE1B, IRF5, F2RL1, RDH13, PAPSS1, SVBP, HPCAL4, GSTM3, PADI2, DHX32, TFIP11, ARFIP1, KPNA6, SNAI3, CXCL5, PITRM1, RBPMS2, TIPRL, RNASET2, WDR41, SCAND1, U2AF1L4, ZP3, ISCA2, TCP11L1, PTER, SETD3, NUDT2, SRI, KLRC3, CDC42EP1, IPO8, SPN, SYNJ2, RNPEP, DHX57, GYPC, SMC6, METTL27, RNF182, DEGS1, SPG7, TYSND1, SLC12A7, MED22, GRHPR, VASH1, AKAP10, RNASE3, GALNT9, MAN2C1, LEPR, TMEM98, LSS, RPS6KA2, TMEM121, GCAT, TTLL4, SLC7A14, CDH2, YIPF5, LIAS, SNX19, CHPT1, AMT, OLFM1, ZNF652, HIP1, RAD51C, HBZ, IRX3, OVGP1, TPP1, BTN3A3, PLEKHJ1, SLC7A8, AXIN1, TRPC1, MDH2, STIMATE, NFE2L3, YWHAB, FEZ2, CHI3L2, PLCL2, TMEFF1, ZNF398, CD14, IL17D, SRPRB, MCTP1, RAPSN, PYGB, ZSCAN29, TRAF4, EIF4H, ADARB2, PAM, MSLN, KCNK17, DGKQ, P2RX1, NKX3-1, BAIAP2, FGFBP1, UBALD2, TMEM25, TMEM51, GATM, COL4A4, RBM12, ZNF593, COMMD5, NT5C3B, XKR3, CPVL, OLIG1, FHL3, SLC67A1, FAM120B, CNTNAP2, EPHX2, MRPL27, DSG3, ST7L, SLC2A8, CEACAM21, CBR3, ATP5IF1, ACTA2, BAMBI, GP1BA, TFG, MYH9, IL21R, CIB1, FLCN, CYTL1, STRN3, GSTM4, HOXB2, DHX38, TMEM80, SLC7A9, TNFSF8, RCHY1, HSPA8, WDR4, TAPBPL, RCVRN, ADNP, CLRN1, ZNF212, CHST13, RHOC, H4C16, SQSTM1, NFXL1, DUSP14, ATP5MK, POLR2C, CEACAM4, SLC22A16, BST1, DSTN, ELAPOR1, ZNF354A, MUC1, LINS1, POLR1D, HP, FUCA1, NEIL2, FAM76B, CARD8, OAS2, TNFAIP6, LAIR1, MRPL19, XRCC1, MRPL17, HSD17B12, CALCOCO2, ATP23, ZNF641, MAN1A1, ZNF266, ADORA3, PARD3, ENC1, ACP5, USP36, MSRB2, RAPGEF1, SLC36A1, PLTP, NUP88, DPYSL4, CASP9, TIMM10, RARRES1, DCAF4, TAF5L, IL25, EXOSC9, IL11RA, WDR5B, NDUFS5, GCNT2, GJB6, SPATA20, GOLGB1, ZNF696, STYXL1, P3H3, CEP63, CYP4F12, RUNX2, CNOT7, RAB14, GYPE, CLN8, SCGB3A1, CAT, CYP26B1, MSI2, ATF7IP2, ATF3, ZNF333, RHD, MYO18B, RELCH, GPX7, AFG2B, TMEM9, PLA2G4C, POLR2J, BNIPL, ACOT4, NRG1, KCTD10, MACROH2A1, ZNF254, UAP1L1, KREMEN1, CLEC3B, SCAPER, MTHFS, HMBOX1, BLZF1, THEM4, TPST1, PDZK1IP1, PHGDH, CDK5RAP2, CCNB1IP1, VAMP4, IQCN, EN2, JAKMIP2, PVALB, FOLR3, FCRL5, SLC30A5, GNB1L, SLC5A11, SARS2, PELO, NT5DC3, ALS2, LYZ, BBS2, ORM1, MFN2, WLS, COQ8A, SLC37A2, IL18RAP, MYB, MDGA1, UPB1, NUCKS1, SPG21, RAB3IP, OR56B1, KRT77, TMEM97, NT5C3A, MSL2, TRPC4AP, PDE6H, MT1X, ERMAP, CD79B, CDK5R1, PLAAT3, GSDME, LRRC23, H6PD, ZFP2, NOD2, ZYX, SSU72, TREML4, SERPINB6, SLC66A2, MASTL, PGM5, COLGALT2, ARHGAP33, MYOM2, OR5B2, NSFL1C, TYW2, KLHL9, BRINP2, KLHL7, SLC11A1, CD9, BLM, ANKMY1, SCGB3A2, BRWD1, STAT6, LIPA, ZNF429, MGMT, S100P, NQO2, KRT1, UBE2L3, ST6GALNAC1, SMAD5, CYP27A1, TNFRSF10B, BCR, TRAK1, GNA11, ARHGEF19, PASK, SPRYD4, SPP1, MED1, ASNSD1, GNAI3, RAB2A, SPSB2, NT5M, CSTB, DAPK1, ETFB, ENTPD4, SETD4, SHTN1, LPCAT2, GHRL, PCYT1A, CCNA1, MTRR, MYOM1, NME2, ADK, ATP1B1, AK7, PTPRA, COX11, FDFT1, BTN3A2, ADI1, VNN1, FCRL3, A4GALT, ABCC3, ANAPC13, SERPINE2, OR10AG1, PIGN, ORMDL3, MTPAP, RPL28, TSPAN14, CFD, CYB5R2, ATP5ME, HYAL3, SNRPD3, PIGP, INPP4A, ZHX2, CCR3, SLC22A5, EBPL, FOXRED1, RRP12, IKZF1, SFXN4, KSR1

Column: 1755-8794-2-1-S1.xls-Celiac_500kb-snpType
Genes (833): RAB29, GNA11, MYOM3, CACNA1G, TGFA, RDH13, SCAPER, HIPK1, FLOT1, KRT23, NT5C3B, SMC6, SERPINE2, EXOSC7, UBE2L6, PEX11G, ZP3, CCNF, SERPINB9, HNRNPA3, GSTM3, CNTNAP2, EBPL, PRMT5, SAMD4A, ALS2, LNPEP, BTNL3, DHODH, CARD8, DCHS1, CPVL, SCRT2, IRAG1, MARK3, PRUNE2, CDCP1, TMEM79, ST3GAL4, NCOA6, IRX3, SPTBN2, DTX1, NT5DC3, CDH2, CYP4F12, NEBL, VAX2, TFIP11, VCL, RABEP1, FKBP10, CPEB4, RP9, VAMP4, BCR, AADAT, TAPBPL, DOT1L, EPHX2, ADAMTS6, HSPB1, MAN1B1, ADORA3, MYO1A, ARHGAP27, SOAT2, NDUFA10, PIGU, PGM5, AMPD3, ANXA5, KCNN3, SRI, COPS3, BTNL8, SGTB, FPGS, CORIN, OGFOD1, DHX33, PPP1R14B, DAAM1, SSU72, ATP2A2, LGALS2, NFYA, ZFYVE1, RAB11FIP3, ARRDC4, TAF5, S100A10, LYZ, ARHGDIB, ZNF254, H2BC5, RASSF2, EAF2, ACP6, KRT1, PDIA2, CTDSP2, H6PD, DPYSL4, NEK9, TRERF1, HPD, PGF, CEACAM4, PKD1L3, PEX6, NCAN, SLC9A4, CCDC69, TSC22D4, ZNF207, TAF5L, CALHM1, F2R, PI4KA, FABP1, TRPV5, PHF20, KCNIP1, KLHL10, TMEM98, LIMS2, SLC36A3, NUP35, PURB, KLHL11, RPL22, PPM1E, HOXB7, ZNF142, HMGN1, AMDHD1, PSMD11, SPG7, PGD, SPC24, DPH2, RNF5, SMAD5, EXOC6B, SESN2, SERPINB6, ZNF454, BTN3A3, C4BPA, MTCH1, ADGRE2, HSD17B12, MICU3, PFKL, IER5L, EPN3, ORC2, XKR3, CD36, MTMR2, ODAD4, CAVIN3, DNAAF11, PKNOX1, INA, ATF7IP2, KCTD12, ZBTB32, ANK2, GALNT9, ANKRD40, LCLAT1, GLI4, EIF5, ARHGAP33, XYLT2, SLC22A4, SLC12A7, ENTPD4, MTERF4, METTL27, CD300LB, TTC3, CFLAR, GTF2H5, DDX19A, TOR1A, SFXN4, STK16, MIX23, CACNB1, SNUPN, EPB41L1, ATG14, DENND2B, ZFAND2A, ELF5, CDH23, ZNF251, NR1H2, HOXB1, GAK, TMEM80, ANKRD26, SPP1, SETD4, CLEC2A, ZNF333, SKAP2, PKIA, SH2D4B, RNASET2, NOTCH4, ABTB2, IPO8, MDGA1, HTR1F, CXCL11, SRGAP3, SMC1B, ENTPD6, PPIH, ADGRE1, A4GALT, NFE2L3, STRN3, FCN1, SLC11A1, ANKMY1, MAP3K1, NOVA2, CLEC4F, PCNT, ZNF429, WFDC3, CEP192, RBM12, MRPL32, KIR2DL4, IRAK2, RTN4RL2, SLBP, DHCR24, GUCA1B, RAD52, TMEM71, KCNK16, RSU1, CLEC4C, ELAPOR1, MYO18B, GP6, STAG1, PDE7B, SLC22A16, CNTRL, AKAP10, IL18R1, PRSS22, NCF4, SERPING1, MT1X, MIF, TAP1, CNPY3, PPIP5K2, TATDN3, MCTP1, CASR, USP36, GRB2, PEX14, SARM1, UBE3B, TPD52L1, ADARB2, ANKDD1A, DTX2, TIGD4, SLC17A2, NT5C2, ST3GAL3, RBPMS2, BTN3A1, NT5C1A, SLC6A13, GNG3, IFT140, DEAF1, TONSL, KIF13B, ZNF593, RAD54L, CYTH1, KRT77, HLA-DQB2, SLC6A9, SYNM, ZPBP2, GSDMB, ARCN1, SNX19, DCLRE1B, FBXO17, BMP8B, TNFSF8, IQCB1, ARMC3, TNRC6A, FAS, JAKMIP2, WNT2B, MYO1H, UBE2S, PLA2G4C, IL36R, NANP, CNP, ARNT, STEAP4, PHF20L1, ZFP82, BRINP2, SLC7A9, PLEKHF1, BTN2A1, BTN1A1, PRKCB, FBXO28, SDAD1, VPS18, CLEC2D, PKD2, TYW2, SSC4D, RNASE3, IL33R, SPECC1, CLDN19, SLC43A3, GCDH, LPCAT2, PAFAH1B2, TNPO3, PTPRH, ALPK3, RTN4, TOP1MT, NLRP2, ATP5PD, RHBDL3, EGFL8, GAS7, ATN1, MED15, SPATA20, ACER3, GGH, SH3YL1, IPO13, RGS17, SH3PXD2A, SERPINA11, TRPC1, SLC28A2, SPTB, FOXJ2, HYAL3, BTNL9, UROS, TPH1, USP34, NRG1, MYO1D, SEC16A, TREML4, ZHX2, SLC7A8, PYGB, RPUSD1, SEMA6C, MMP2, LIG1, DAPK1, WDR48, PTPA, POLDIP3, CHI3L2, SMCR8, PCED1B, SCAND1, FBN2, SLC22A11, GATA4, PLEKHM2, TFG, YBX1, PRORP, CLEC1B, SLC25A19, PEX7, NUDT2, RNF182, TEX14, PDZD7, SYNRG, MRPL51, SVBP, TIPRL, YIPF5, PPIL3, GIMAP5, COQ8A, ENTR1, ZNF609, TGFBRAP1, SERPIND1, KLHL9, ISL2, PTPRA, PMS1, DIP2A, TP53INP2, SINHCAF, GPX2, NT5C3A, SRP54, H2BC9, PIGL, EPHA10, LSS, SIRT2, COX6B1, RFC4, CDC42EP1, HLA-DQB1, ZNF473, PIGF, CLDN4, PRUNE1, RNF141, RIPK1, LZTS2, GNAT2, EZH2, CUBN, RELCH, PAM, SIRPB2, STAT6, CCR3, WDR25, TBCD, CLEC2B, ZNF146, UBAP1, LILRA3, CPA5, TIMM10, CDK5RAP2, QKI, SHTN1, SLC5A11, HOXB5, MORN2, CD207, SCN11A, MTFR1, DGKQ, ENC1, XPO1, NOD2, CBS, SLC30A10, TWNK, TMEM51, H1-4, ABT1, CHST13, ZNF605, CBR1, HOXB4, COLGALT2, ATP4B, OLIG1, VWF, SYNJ2, EIF4A2, SLC26A1, TRIM23, CARD9, RPL41, REXO4, MCM3AP, ST7L, MAML2, SLC36A1, S100P, SULF2, RPUSD4, FLT4, CYP26B1, PROCR, NAB2, BLK, FEZ2, CAT, VIL1, TRPC4AP, PC, ADRB2, RAB3IP, CALHM2, PDS5B, URB2, HOXA1, SLC2A8, ZNF34, IL18RAP, CYB5R3, H4C16, VNN2, KLRC4, KLF14, PIGP, TPST1, TRIP4, DUSP14, ZSCAN29, MFN2, PHGDH, KCNK4, LRRC8C, DDI2, CD3E, ZYG11B, GPER1, LOXHD1, ACLY, TGDS, GORASP1, IFT81, FHL3, CIAO3, CYTL1, SLC37A4, ACSS2, TIAM1, GNB3, MPZL2, MLF1, PTK7, TG, VASH1, AMFR, ADORA2B, POLR1D, GSDME, PF4V1, SIDT2, STK36, IRF5, MSH3, FDFT1, BAD, SLC19A2, MRPL54, CDK5R1, PEBP1, NUDT21, BTNL2, SLC25A37, DDX59, IL7, PCCB, ATF6B, MDH2, MMAB, SURF2, YEATS4, TACC3, SUGP1, SYNGR1, GNMT, NQO2, CAPN10, DNTTIP1, CLEC12A, RAB38, MACO1, CSAD, GPX7, LRRC23, POLR1C, USP37, ABLIM2, CLDN3, SYF2, MLH3, MMP24, CHPT1, NEIL2, NSUN2, GNB1L, MTPAP, SERPINA1, TSPAN14, SPDYA, OR2K2, SERAC1, COL1A1, TIPE2, CYP27A1, INPP4A, CSRNP1, ZNF354A, SMG5, RPS3, SEH1L, SLC37A2, LRRC8D, GSS, OAS3, PADI2, ACTA2, SLC17A3, CYBA, PITRM1, VSNL1, MED16, USP48, PPA1, RNF139, AVL9, CPSF6, PMPCA, OAS2, G6PC1, SLA, LIPA, CXCL14, CREB3, DPF3, CDC42BPG, OTOS, HOXB2, ASGR2, SLC41A1, TNFAIP1, TREM1, MRPL19, GCAT, TREML2, GIMAP1, MINK1, ACP5, SIN3A, NAPSA, FCRL4, CDC42BPA, ATP5IF1, PTPN9, GATM, KPNA3, IKZF1, BST1, TMEM181, METTL1, MYOM2, DNAJC15, RTN2, ZNF322, DCAF12, ERCC3, GPR61, ATP5PB, MAN1A1, P3H1, PSMG1, TFRC, PNPLA5, PIP5K1B, CCAR1, CRIM1, TNFRSF10B, AMPD2, SLF1, KIF24, AGPAT1, GCNT2, SLC30A5, PPBP, F2RL1, OR1C1, MT1B, BICRAL, ZNF691, FAM117B, GRHPR, APOC2, LNX2, ACACB, TRIM38, KIF5A, BTN3A2, SCGB3A1, CLRN1, EPS8L3, LINS1, PSAP, ADI1, FBXO10, AGAP2, TMEM9, MMUT, TATDN1, PLAAT3, SLC39A4, RNF166, USP5, ISLR, PLEKHO2, HIP1, NPC2, CD4, CLN8, GNAI3, HMBOX1, SULT4A1, TXNL4B, CHURC1, CSTB, MTMR3, TMED10, KIF1B, P2RX1, CCT3, ORMDL1, PSMB8, SLC19A1, CEACAM21, TNFRSF11A, VRK3, HORMAD2, OR10H3, CAPRIN2, GNAO1, ARL4C, WDR41, RUNX1, RPS6KA2, CNOT6, SQSTM1, H1-0, NR1H4, GNB5, PAPSS1, ANKRD11, NME7, PPEF2, PDE8B, MRPL43, IFT88, MARCO, TEK, VNN1, RBMS2, PPP2R3A, GPR146, CIB1, SLC43A1, LYVE1, TADA2A, HLA-DOB, CD9, HBA1, SLC25A34, NAGK, YIF1B, HPR, MVK, SPTLC2, YWHAB, PRM1, BRWD1, TTLL4, RASSF1, CCNA1, KREMEN1, BCAS4, COL27A1, RBPJ, XRCC1, VPS28, CDC7, NSUN6, AHI1, TTC23, SLC25A29, THEM4, PSMB9, IKZF3, SLC10A2, RRP12, CRAT, NUCKS1, XPO5, PSMD2, YWHAG, VAX1, SLC66A2, VASP, KCNK17, C1QL3, TTC21A, FOXN4, IDO1, SYT12, KCTD10, TOR1B, DSCAM, BTN2A2, BBS2, RPL3, IQCH, BLM, QRICH2, CDK4, ORMDL3, COL18A1, FOLR3, GPR161
